Source: Rummagene, which extracts columns of genes from supplementary tables. Genes are given as human symbols even where the study used another organism, and not in the table's order.

Genes (25): JMJD1C KDM1A KDM1B KDM2A KDM2B KDM3A KDM3B KDM4A KDM4B KDM4C KDM4D KDM4E KDM5A KDM5B KDM5C KDM5D KDM6A KDM6B KDM7A KDM8 PHF2 PHF8 RIOX1 RIOX2 UTY
Column: 18_2025_5693_MOESM1_ESM.docx-3-Gene; 18_2025_5693_MOESM1_ESM.docx-4-Gene

Paper: PMC12011672
